Source: Rummagene, which extracts columns of genes from supplementary tables. Genes are given as human symbols even where the study used another organism, and not in the table's order.

Genes (13): ACLY, AGR2, CD36, DIAPH1, DPP4, FABP3, FABP5, FASN, FDFT1, HMGCR, SCD, SLC27A2, SQLE
Column: v1.xml-Table_2-Target

Paper: PMC13813676
